Paper: PMC12296038
Source: Rummagene, which extracts columns of genes from supplementary tables. Genes are given as human symbols even where the study used another organism, and not in the table's order.

Column: ijms-26-06839.nxml-Table_5-Human_Ortholog
Genes (21): CBX6, SMARCAD1, YWHAE, SFMBT1, SRSF10, FOXO1, TOP2B, KMT2E, PRDM11, CHD5, CELF3, ZMYND8, PHIP, TET2, FOXP4, ZGPAT, TAF4, UBR7, DNMT3B, CHD3, SRSF1
